Paper: PMC4056064
Gene lists read by software from the paper's tables and supplementary files (Rummagene). Names were converted to human gene symbols, whatever the organism studied; row order is not kept.

Column: bjc2014258x4.xls-DE_OV1002_Carbo-GENESYMBOL
Caption: Click here for additional data file
Genes (405): CTPS1, AURKA, ADD3, TP53TG3, ACER3, TTLL12, TTC8, TXNDC12, COL23A1, BEND5, CDC42EP5, WDR74, SOWAHC, OPN3, NDC80, IQCN, LIME1, C17orf58, SLC3A2, GALNT16, NLRP7, NEDD4, SAP25, ADM, CCDC85A, CCNB1, TEK, CKS2, SLC1A5, MST1R, NUP153, ECT2, DCTN6, HAX1, THYN1, ZMYM3, CENPW, ARHGAP11B, SERPINB2, GINS2, RNF146, PMAIP1, GADD45A, STAT6, ATP2B2, STMN1, MUC1, VPS28, AGPAT2, ASS1, KIF2C, POLE2, NIPSNAP1, COMMD10, ACOT7, ZBTB22, AARS1, MAP4K4, PRIM1, GDI2, ATAD2, HSPA4, RIOK1, LAMP3, LTB, CCDC85C, NOTCH3, MED25, GPX4, KCNS3, CHEK1, CTSB, PPP1R16A, CREB3L4, DNAJB6, CXXC5, CASP1, RBBP8, ALDOA, SAFB2, KIAA0930, PUS1, TROAP, ZNF471, RPP40, SYNDIG1, PAGE2B, SCARA3, CCDC3, CDCA8, ERICH5, KIRREL1, DNAJB12, BARD1, NOP16, KNTC1, LAMA5, TACSTD2, MKX, PEX5, NUDT16L1, NRARP, AEN, MAGED2, CATSPERE, SOX18, EPHB6, RCL1, ABCE1, IQCK, JMJD8, AMMECR1, CRACDL, TADA3, KIF23, MET, MAGED1, KIF11, RHOD, SACK1D, CDC14B, CCDC86, MLX, PUS7, BIRC5, AHNAK2, CKAP2L, ZNF213, POLR1H, CCL5, RMI2, CDC25A, MSMO1, SEMA6A, SLC6A9, PRPF6, LRP8, TMEM45A, HMMR, POLQ, CENPO, APBB3, DRC11, CAMSAP1, CENPK, AKAP19, SGK1, IQGAP2, LRATD2, SLC25A23, RAB15, NIBAN1, ZNF518B, LY96, CENPA, GPR137C, AURKB, GDPD5, FOXQ1, MXRA5, TGOLN2, XAF1, APOBEC3B, LIMK2, BRI3BP, WDR91, NDE1, SKA2, P2RX4, FOXM1, ATP6V1G2, RRAGB, ERI2, MAP4K1, PHRF1, CMSS1, GPR19, TMPO, ACSL5, HIF1A, JAG1, WDR19, H3C15, PRTFDC1, PDGFA, GLRX2, CCDC167, PLEKHH2, RAI1, TACC3, LYSMD2, NOP58, KRT5, DDX21, MYC, CEP55, AUH, KCNJ2, DYNLRB1, CEACAM1, TCEAL8, CCDC191, MTMR14, TCP10L, SAT2, ITPKA, HCFC1R1, MARCHF11, FHL2, CCDC106, HLA-DMB, CCNB2, CRIP2, EIF2B3, POU5F1B, UBE2C, LARP6, PHGDH, ZNF417, PCDHB2, SPTLC3, BCDIN3D, MAPK1IP1L, CD81, GTPBP4, RAD51AP1, DLGAP5, NUF2, SNRPB, NGRN, PPP1R16B, RPS6KB1, SIVA1, BEX4, NME7, APH1B, NOC3L, KLHL24, ULK1, ZFHX3, FRMD6, CDCA5, ATF4, CAPN12, KBTBD3, LRR1, STC2, NIP7, GOT1, DCXR, MTHFD1L, HBP1, USP13, DDIAS, GPD1L, BABAM2, DLL1, CHST1, PDE5A, AK4, KIFAP3, KIF14, CMC4, PPFIBP1, SLC29A4, PIAS2, TUBA3D, NFE2L1, URB2, SLC7A1, PHLDB2, NREP, QSOX2, VEGFA, FNDC11, RPS6KA4, STIL, UHRF1, ARPC4, EPB41L2, SPAG5, NT5C3A, SPACA6, SLC36A1, GABARAPL2, ZCWPW2, LYAR, CACNA2D2, CENPE, NARF, TOPBP1, CALML5, SIX5, PDK4, APOE, LUC7L, DOCK8, ZNF557, DIRAS2, TEAD2, NDST3, DSCC1, SIAH1, TMEM106C, ALDH3A1, ANGPTL4, FIRRM, HBEGF, SLC35E2B, TRIM10, ANKRA2, TOP2A, CCNA2, ZBTB2, TIMELESS, NUDT14, KLK5, RHNO1, SPAG1, LETM1, ZNF224, KIF4A, CEBPG, ADCY3, NEMP1, CDKN3, ARPC5L, CACNA1E, MUC16, MND1, NMT2, CBLC, NDUFAF2, PKDCC, CRB2, ACOT11, TNK2, CHGA, DDX49, CREB3L2, PNKP, EIF3B, MPZL1, SQOR, RNASET2, PLK1, THSD4, WBP2, NUSAP1, DNMT3B, ABHD15, MASTL, TMED1, AIFM1, TPM1, DNAL4, GRPEL2, LEMD1, LSMEM1, NTRK3, PIP4K2A, SYMPK, MOSPD3, NOXA1, CDCA4, TMEM62, COXFA4L2, DHX37, PARP10, TRIB3, FANCE, CTSL, PBX3, INSIG1, PNPLA7, NEK2, SLC7A5, GOSR2, LIAT1, IRF2BP2, UBIAD1, DET1, SAA1, EME1, BUB1, ABAT, ZC3HAV1, NCS1, PUM3, CACNB3, REEP4, PLAT, MOCOS, GAB2, TUBA4A, PCDHB5, NDRG3, EPSTI1, SLC26A9, AKAP7, CHMP2A, H2BC5, GGACT, PKMYT1, NDUFA3

Column: bjc2014258x4.xls-DE_HOX424_Carbo-GENESYMBOL
Caption: Click here for additional data file
Genes (7): SPAG1, TRIB3, MMP12, RPL19, ACTG1, ARPC3, PLEKHS1

Column: bjc2014258x4.xls-DE_OV1002_CarboTax-GENE_SYMBOL
Caption: Click here for additional data file
Genes (1691): ADGRL1, VEGFA, NMNAT3, EMC7, RIOK1, MUC1, PGAM4, UPRT, UTP23, LARP7, EP300, TUBA3D, MKX, HKDC1, DLGAP5, EIF3L, SHMT2, HSPA6, CDCA5, GOSR2, CUEDC1, JDP2, PAMR1, FPGS, ZNF518B, PPP2CB, NFKBIB, EOLA2, MTX3, RBM6, HAX1, ACACA, SENP2, C6orf58, CRBN, CP, AK4, RORA, DNAJB6, KIF27, SOCS5, FHL2, ZNF493, ARPC5L, C15orf61, LIMK2, SPHK2, PPT1, GSDMC, CHST15, SLC27A1, WDR11, PIF1, GCNA, GBP1, ATP8A1, SZT2, NRG3, CPE, P4HA1, GPAM, WDR43, PKLR, DNAJB5, TMEM88, RFC2, JMJD8, LYAR, ATP2B1, SACK1D, HLA-DMA, PKMYT1, SPAG4, URI1, CDYL2, PCDHB5, MAPK8IP3, ZFHX3, ALG13, DAAM1, ACYP1, CLEC18C, FZD2, BLVRB, KLHL14, CCM2, MGAT3, MEIS1, ZNF681, PPP2R5C, CDC42BPA, MYLIP, CKAP2L, PGBD3, CLCC1, TSPYL2, PRG2, ARHGAP4, PBK, GDI1, HSPA4, ZNF529, UFM1, BUB1B, KLHL29, PGRMC2, ADPRHL1, BID, SF3B6, TEAD2, LCP1, POLR2J2, SH2B3, ZSCAN9, SMAD3, LRATD2, LAMP3, UBB, RNPC3, IQGAP2, SOWAHC, AVPI1, NECTIN3, DCTN6, YPEL2, RBM28, CCDC6, LAMA3, NHS, SIGLEC12, GPN2, YPEL1, MYLK, LRRC41, AHNAK2, NDE1, DIAPH1, GLI2, NFE2L1, ZNF714, WDR13, BLTP3A, SARNP, OSBPL1A, PALB2, SLC45A3, MED25, ARFGEF1, PRDM10, MRAP2, RRBP1, NENF, KANK2, LRRC8B, AKAP11, SLC20A1, PLAAT1, PARP2, ATG101, NME7, PROSER2, CSMD1, UBIAD1, ADD3, ATXN1, PBLD, HARS2, OTUD3, MRPL48, HARS1, ENOPH1, IRF8, ILRUN, SPAG5, ATP6V1G2, CENPF, CHRNA2, SLC66A3, JAG1, KRTCAP2, SLC38A6, TRAK1, MAPKAPK5, NLRP7, SPG11, IGFBP6, RNASEH2A, GPT2, ZNF234, TOX2, NUMA1, SSH1, JMY, HBEGF, CA2, PSMD4, CCNA2, SLC41A2, CCNYL1, ZNF512, SUCO, MRTFB, MTIF2, STN1, H3C15, AASDH, ZNF471, SIL1, SNU13, DDIAS, RMI2, TTC8, CNFN, AGPAT4, NUBP2, TRIM13, ATP5MC1, DMPK, WDR44, GRIP2, WDR74, NAPG, ATP6V1E1, GGTLC1, ZNF560, TM2D1, PPHLN1, NIT1, STX19, NAA16, SIX5, PSME2, PARVB, LRP3, PHF3, EZR, CYB5B, NEMP1, ADAMTS5, CMSS1, CCNB1, BAGE3, TMEM106C, GALNT16, BBS2, BRICD5, MSI2, EFHB, NIBAN1, GAS1, AIM2, CCDC3, TP53I13, HDAC4, KPNA5, INPP4B, MAGED1, SLFN11, CCNE1, ULK1, RBBP9, STC2, ABTB3, BEST1, SH2D2A, PPM1B, WDR90, SERPINB7, EIF3M, CASP6, CFH, DEMA1, DDB2, PIWIL4, HCFC1R1, PHRF1, LAMTOR2, ANKRD10, ZNF226, PSMB4, CNOT11, SLC7A2, SACK1A, SMAP1, GCC2, NRARP, ASPHD1, SASH1, ANAPC13, PAGE2B, TTC32, ZFPL1, NDUFB9, RBM47, DNAI4, NUP98, ZFTA, CRYZL1, HEATR5B, CDC42SE1, ARPC4, C19orf12, CAPN7, MPZL2, ZNF148, HLA-DMB, LRCH4, POLR2B, PCDHB2, RNF115, LZTFL1, SEC31A, PIPOX, ERAL1, KIF11, SPAST, DSTYK, PASK, TAS2R10, HSPA9, SH2B1, ZNF16, NUSAP1, PITPNM1, C7orf57, LBR, SCLT1, NUDCD2, BRPF1, SNRPB, NEDD4, C3orf52, BRCA1, SEC22A, NXF1, STK10, RHOG, CEP55, CXXC4, ATP6V0E1, EIF3B, CDCA4, PLOD2, KIF1A, IQCC, PAOX, CCDC90B, BACE1, PFKM, GPX4, LEPR, ZNF254, STEAP1, TSKU, MYO3A, OMA1, RPL41, SLC13A5, FBLN2, SLC41A1, SFN, LITAF, TBCE, PBX3, AIFM1, EPB41L4B, PRKAR1A, TST, POTEM, LTN1, PCGF2, CSE1L, CDC14A, MLX, UHRF2, ZDHHC18, GADD45A, KDM3A, CALU, CCDC88C, RPS25, PNPLA7, CALD1, CENPO, CAP1, EEF1AKMT3, HUWE1, CDR2L, PABPC4, TSPAN12, PLIN3, KNTC1, CCDC14, DYNC2LI1, ODAD4, CLDN15, PIEZO1, DRG1, ITGA9, CCNT1, MOCS2, LMO3, INSIG1, CDK2AP2, LRRN1, AURKA, SPARCL1, TUBB4B, RAE1, ZNF263, HSPA1A, KLHL3, PIK3C3, PXMP2, POFUT4, TENM4, RTL8A, RAD1, NDUFB6, STMN1, ITPKA, MS4A4E, CTBP2, XPO4, KLHL42, TSC22D2, ARID1A, CAVIN3, H2BC5, BST2, GTF2H1, TOP2A, WDR54, BARD1, MBD3, FOXO4, ZBED2, PLK1, TCAIM, GPR162, FAT4, TOGARAM1, DSCC1, ARRB1, FASN, TMEM14A, NTRK3, LRR1, KLK13, ZC3H12C, CCNG2, SNCAIP, DHX30, TLE3, PUM3, RPGR, KRT19, P2RY11, BNIP3, CHAF1A, SRSF9, YY1, RHOD, MAN2A2, SLCO3A1, MOCOS, RIPK2, ACER3, DNMBP, IDH1, RILPL1, SLC52A3, BEX1, CAP2, DNAJC3, MID1, OTUD6B, PSME1, KIF4A, FUT2, IL4R, H2AZ1, GMPR2, SLC44A4, PARP10, ECE1, ZNF83, ZKSCAN2, BUD13, GNS, TRIM28, DDX17, GSPT1, AEN, ARHGAP21, CRMP1, NIPSNAP1, MANSC1, ASF1B, SP4, UBD, DAP3, COX5B, BTC, ARHGAP12, YAP1, AQP9, C14orf39, TUBA1A, FZD6, NDRG3, TCEAL4, MPP7, TPD52L1, PIMREG, TNK2, ZNF644, ETS1, GPR161, SRPK2, DYNLRB1, GOLM2, CEBPB, CALCOCO1, TNFSF10, EEF1A2, TNNI3, TADA1, KLHL28, INO80C, POLR3H, TIMM23, VPS9D1, ZNF248, GFOD1, KBTBD3, SERPINB8, FASTK, EIF3I, ADNP, SYTL2, EBP, TRA2B, PPP1R16A, E2F7, FARP1, RFC5, SGO2, LAPTM4A, ZNF181, DDX49, HLA-F, SPATA7, SERPINB1, PGCKA1, BEND7, SEC22B, GAB2, KIRREL1, CCDC86, PCDHB16, INSR, TSEN54, BIRC5, RDH10, PPP2CA, POT1, CHMP2A, SAFB2, DGKD, PHYKPL, PURG, RSRC1, TPM1, POU6F1, GNGT1, TJP2, GABARAPL2, CDC25C, TPT1, ERI3, AARS1, IFI27L2, TINAGL1, COLQ, SSBP4, CXCL16, PCGF6, PLEKHH2, PRIM1, CD40, CYP27B1, FCRLB, SLC39A10, FBXO4, PRICKLE1, WDR35, ZNF630, GP6, ECT2, PCP4, RAB17, APOOL, SERPINB2, CCL28, RPS6KA1, PHKA2, PITPNB, RSRC2, GTPBP4, BZW1, RALGPS1, MFAP2, TOPBP1, ITGB8, ANKRD22, SOHLH2, DENND4C, HES2, PLCG1, BNIP3L, ZNF800, SMARCA1, MSI1, TRIM52, MPPED2, RTN4R, NEK2, COL4A5, BCDIN3D, RSPH3, MRPS21, DNMT3A, SPACA6, CDKN1B, RYBP, CD34, KDELR3, B4GALT1, CRELD1, CYB561D2, ATL1, SDAD1, ZC3H10, ARFGEF2, NAP1L1, TMEM263, SAA1, RBM33, ABTB1, AKAP19, DFFB, PDK4, NFIA, MRPS9, CCDC191, RCL1, ABCA2, MUC16, LGALS3BP, PDZK1IP1, CSRNP1, LUC7L3, SLC26A9, ZNF565, NOL8, IL15, RBBP8, JAG2, GOT1, ACLY, MYL12A, ZNF260, NCKAP1, CLIP3, SEMA6A, ARL14, IQCN, SYMPK, ANAPC16, SCG5, FBN3, KCNK1, TRMT1L, SGCD, CEACAM1, QPCT, CLCF1, SERTAD2, ZSCAN26, COMTD1, RBM4, EFHC2, EPHX3, ILKAP, CENPK, LAMTOR3, VIM, ADAP1, STRN3, AP1S1, EXOSC10, DHRS7B, ADSS2, ABTB2, TXK, HMGB3, C1orf35, PVR, DFFA, CD82, RBMS1, ARID4B, ANKMY2, TMEM62, ZHX2, RAI14, CDC42EP5, CERCAM, HROB, DEGS1, SBSPON, DNAJB12, GAA, WARS2, PEG10, PLEKHF1, DNA2, SCAF11, ZNF596, SP110, OSBPL7, TEK, GJB3, ACOX1, MFSD8, PIP4K2A, ACOT7, FSD1L, HACL2, ZNF281, LMLN, NTF3, MXRA5, GPER1, TRMT2B, TFIP11, SF3B4, SKA2, LARGE1, TCEAL6, LRRC75B, WDR19, NOA1, KLHL7, TAF1C, TRIM36, BEX3, MACROH2A1, EIF1B, SORL1, RPL13, EI24, WSB1, CCDC85C, TPI1, PARP9, DRAM1, PLP2, GSKIP, CLDN10, FIGNL1, P4HA2, SAE1, STX5, BEX4, GNA15, ZNF585A, NDUFA3, SPAG16, ZNF280D, TRAF3, EDF1, RNF213, RIPK1, NPM3, BCAP29, HEATR6, PIK3CA, PCBP4, CENPV, DNMT3B, DDIT3, CPAP, ANKRD33, NAV2, DHRS7, SIK3, SORBS1, RABGAP1, CCL20, HNRNPUL1, GLRX, OR4S1, S100A14, SPP1, NDC80, SNX12, DNAAF3, MORF4L1, ANKRD49, CTSL, CDK13, KRT6C, PCDH20, GPX2, GGACT, CHGA, TNFRSF1A, NFAT5, UBE2C, CDH2, GPR153, TAGLN2, ZNF195, ZNRD2, KLK7, CEP152, USB1, ATIC, KBTBD7, ZNF610, PRRX2, TTLL12, CD2AP, ATP2B2, LIPG, CYP4V2, P2RX4, KNL1, CHST14, RETREG1, LIMA1, NES, TXNDC12, ARHGEF39, TMED1, NABP1, CRELD2, HMMR, CDCP1, PON2, LGSN, PPP1R15A, PIAS2, LEMD1, AKAP7, MST1R, KIF23, BHLHE41, TFAP2A, TYRP1, MTOR, CDH6, TUBA4A, CHPT1, ZC2HC1A, G6PD, PLEKHO2, ZNF143, SDCBP2, C18orf32, ATF4, SH3PXD2A, TSPAN33, VGLL4, LAMC3, PPP1R18, SYTL4, THOP1, NAB2, GRPEL2, PPP6R1, ATP5MC2, PLLP, N4BP2L1, NPR2, CACNB3, ATG14, BEND5, SCARA3, SAP25, XRN2, PGP, GIPC1, SYPL1, TMEM31, SAC3D1, NOL6, PTK7, DICER1, TRAPPC3L, PRTFDC1, NAPEPLD, CRACD, COPS2, CCNB2, BCL9, COG1, SORCS1, CAPZA1, UHRF1, PTAFR, F3, PDRG1, GLDN, DYNLT2B, MVD, NAA10, POGZ, MASTL, DAPL1, KLF13, CXXC5, TMEM140, GOPC, ERCC5, ZWINT, CCDC28A, POLD4, ZNF827, C6orf52, ABAT, XAF1, AUH, ACADVL, RFWD3, BAZ1A, CPEB3, CLDN3, CDKN2A, KLHL9, FAM86B1, ALKBH4, TBCK, NIP7, PHGDH, TMEM203, CEP85L, COQ5, DOLPP1, HBP1, SUMO3, ASPM, ACOT2, PSMA1, RNF146, RBM43, PGK1, ZNF514, FAM180B, TRAPPC6B, DLL1, FAM217B, EIF1AX, CETN3, UTP3, CAPN12, ZNF12, ATP6AP1, TATDN1, CMAS, CDC25A, PIR, YME1L1, TRAF5, STXBP3, IPO11, UGP2, RBL2, ATG3, CNOT9, HAUS8, C17orf58, A2M, CNOT4, CD14, FAM111A, GFPT1, ICAM1, REEP4, PAK1IP1, PUS1, YES1, MFF, ZNF213, TAF9, ACO1, CHURC1, MCM7, MRPS15, ELOVL6, RRP9, NPHP3, USPL1, SCD5, APOBEC3B, SGK1, MAP7, POP1, RPUSD1, HMGXB4, DDX11, HP1BP3, ABHD17B, LSM5, PLS3, ABHD15, LMBRD1, LGALS8, OSGEPL1, NRP1, PNMA8A, DDX55, TNS2, BRI3BP, NLGN4X, KNSTRN, RGS17, RRAGB, SLC35E2B, TRAIP, DCAF12L1, FIRRM, CERS6, COMMD5, ME2, MC1R, KLHL24, MTHFD1L, PDZD8, TREM2, SESN2, TRAPPC8, PSMD1, NCOA1, TSHZ1, AUNIP, GGNBP2, RAD23A, PTCD2, MYO1E, PPFIBP1, TCF20, FAM156A, ABCA1, PCNX4, SLC8A2, NCAPD2, NUP188, SPECC1L, ABCB10, RSAD1, ASB8, SAP30, SERTM1, ZNF432, BBIP1, RECQL, GATAD2A, RTL8C, FRMD6, INTS8, APOE, RAB33B, C1orf53, SP3, DDR1, DCDC2, ACTR1A, DEXI, COX6B1, CHST10, RHNO1, DET1, LIAT1, NCAPG, ATRAID, NCEH1, MSMO1, ANXA9, NDST3, TSEN15, GPR19, PMM2, XKR4, EXOSC5, EDAR, TEDC2, AP5S1, GPD1L, SYNDIG1, CYP51A1, SLC3A2, LEMD3, HOXC4, DENND11, HSPA12A, AAAS, AOPEP, SLC35B1, PDSS1, AP1B1, STK32B, USP13, ZNF598, EEF1A1, CFP, CHCHD3, TBC1D31, ZNHIT3, NR2C2AP, ZNF224, SLC25A27, UBR4, TBC1D9, CARD14, HMGN2, SLC25A42, BIVM, PRRC1, MTF2, MPZL1, AMY2B, DZIP1, CUL7, FEN1, PSMD2, PPA2, BCL2L15, G3BP1, NINL, RBM15, BICRAL, ESPL1, RNF114, KRCC1, ECI2, KIAA1191, POU5F1B, HMGB1, IFT81, SLC25A3, FANCE, NSL1, COPS4, S100P, CTNNBIP1, EIF2B3, CD58, PELI1, SPAG1, SLC6A9, B2M, CRLF2, TNFAIP6, RASSF1, ANKRD36, PIGU, MED13, ST6GALNAC1, THSD4, CD44, RBCK1, CDK12, GPBP1L1, ANTXR1, PPM1A, MAP9, SRRD, AP4B1, TNNT1, LRRC8A, LPAR2, YTHDF1, LY6G5B, ZNF573, DCAF6, ABLIM1, FAABTP, IL17C, PPIL3, ARL13B, IL19, TXNDC5, AAMDC, TIMM10, TMEM108, SLC7A5, OR2B6, SH3BGRL, ATP5PB, MTMR14, PHF20L1, EFNA4, SHB, INPP1, EXOC4, ST14, KLK5, DHCR24, PLEKHA6, RNASET2, RAD51AP1, MND1, DHX37, VPS50, KMT2C, C2orf15, ZFP37, TSPAN13, POLR3K, STYX, TARBP2, CTAGE4, HSPA8, SLC45A4, ACSL5, NME2, CNIH1, LRRC73, STRN4, C12orf75, AHDC1, CFAP144, DYRK1B, RPS6KA4, MAP3K20, FOXM1, FOXQ1, SLC7A1, ZFTRAF1, LTA4H, IMMP1L, F8, SEC61B, C1orf74, NPAT, HILPDA, RAPGEF1, NOC3L, IFT52, TMEM71, PRR11, SLC35D2, ABHD12B, EVA1C, KCTD9, KIF14, POLG2, DPH7, TRIM10, NFATC2IP, AADAC, RSBN1, ASS1, PAGE2, PDK1, RAD54L, SPTAN1, MXD1, ZSWIM7, TIPRL, WDR86, SRP14, BAIAP2L2, NAA35, LUC7L, FYTTD1, SRM, SC5D, AURKB, CR2, TCEAL8, FLAD1, TRIM54, MRFAP1L1, DEDD2, DDRGK1, MCM3, TEX30, HINT2, RNF40, GOLGB1, ADCY3, ZNF185, VRK3, CDC50B, DNM2, NUAK1, DCLK1, CETN2, PQBP1, ZNF324, ELF2, USP11, SPTLC3, IKBKB, PHC3, CRACDL, DHTKD1, RAB11FIP1, NOP16, SPOPL, TRIM15, CPSF4, RAB32, PEDS1-UBE2V1, PACC1, ID2, TTC33, SLC24A1, YTHDC1, BICD2, DCUN1D1, C19orf44, CD81, TIMP1, ADM, CUL4B, SPATA31H1, SPRY2, FBXO9, SPSB1, KPNA4, RYR1, BBOF1, CNBP, SUN2, TBC1D10B, INPP5B, OR4K15, TP53I3, DEFB1, TBC1D8, BCL2L1, PAXX, MRPL14, PLGRKT, RTL8B, STAT6, CHEK1, PPP1R16B, PSIP1, AKIP1, TOMM34, ZNF358, DST, RBBP6, CENPW, ST3GAL1, PDE5A, TIMELESS, MRPL47, MARF1, MKLN1, ZNF559, LFNG, KCNJ16, TNFRSF6B, ENSA, SUCLA2, PARP4, ZBTB22, SF3A2, LAMA5, TRIB3, DDX47, CDC7, CENPA, CD83, FKBP3, CHFR, RPS6KC1, MDC1, SYNM, HIKESHI, SNRNP25, CKS2, THYN1, PRR22, NDUFAF2, CAPN13, RBBP7, PMAIP1, ADGRL3, TMEM51, AQP3, PI3, ARID2, ASB1, ONECUT2, RABGGTA, PYCR3, UTP4, PYGL, SKIC3, CRIP2, APBB3, DRC11, NEMF, NUP205, SCARB1, FDFT1, MGAT4B, CDC14B, ATRIP, INTS12, SRRM2, C20orf202, TRIM4, ABR, NEK7, EIF4B, RABEPK, EVI2B, MCTS1, CPTP, RPS4Y1, CTSB, RBFA, KCTD15, RTN1, BEX2, PRMT6, ALDOA, ERCC6L, DBT, RNF138, MPDZ, TFDP1, APH1B, ODC1, KIAA0040, SLC41A3, NCS1, SMAP2, TNFRSF19, SERPINA1, WNT10A, SON, RBIS, LETM1, CTSC, DCAF5, URB2, PSMB5, RPL36A, MYH9, MKI67, ELF1, SUSD1, RALB, KIFC1, USO1, XPC, ABCE1, CREBRF, MARCKSL1, FASTKD4, TUBB6, TMBIM1, OAS1, UTP11, SMOX, CFAP119, SEC24D, SRSF11, VCF1, PSMB3, DNALI1, DIP2B, H2BC11, MRPL33, HNRNPDL, C1orf115, RNF126, ZNF654, PJVK, CHAC1, C11orf24, MLF2, HLA-DQB1, MCM8, TSC1, MIF, COMMD10, ZDHHC6, NFKB2, LCLAT1, IFT74, MCM4, CENPE, INCENP, CMC4, TCF19, ADI1, ZPR1, GINS2, CCDC85A, NASP, MCM6, RIOX1, PRNP, MMACHC, GPR141, CDKN3, CUL5, KCTD3, CENPN, CLDN23, NOTCH3, HLA-C, CILK1, KAT6B, HEY2, HSPE1, GDF11, FIGNL2, PKP4, PM20D1, MAPK1IP1L, ATP6V0A2, KLHDC9, ANKRA2, ASXL2, ATAD2, UBE2E1, BCKDHB, SACS, C14orf93, TACC3, VWA8, ZNF211, GABBR1, SMARCB1, NUF2, NOXO1, ACOT11, TBC1D7, TACC1, STIL, ICE1, POP7, DNAJC25-GNG10, KIF2C, METTL23, HNRNPA1L2, PDE12, PLAUR, C17orf75, AMN1, CAPS, RCOR2, PRUNE2, PRKDC, AFTPH, SLC2A6, LIN54, PHLDB1, ALDH5A1, SCEL, TMPRSS4, QSOX2, CYFIP1, CAND2, ATN1, NACAD, NHLRC3, DDX21, IMPDH1, ERICH1, SLC1A5, LARP6, EMG1, AVIL, EIF4EBP1, CTPS1, ZNF275, IRF2BP2, SCNM1, PRKCD, CDCA8, RRN3, HAT1, TUBA1C, POLQ, SCAMP1, NBPF14, ATXN3, SREK1, TSPAN7, CCNY, PHLDB2, NOXA1, NSMCE2, SPRY1, ITGA7, TOP1, MNS1, OAF, MPLKIP, RSRP1, RPP40, DSTN, MAGED2, CD47, PHF21A, TROAP, PTOV1, TP53INP1, CASP1, ZNF503, PRSS21, LRCH2, DNAI7, RPAP2, NFYA, NAT1, CTNS, TRDMT1, USF2, PLEKHB1, TNS1, MSRB1, TSTD1, SRGAP2B, NDUFAF3, TYW3, BOD1, CEP295, RELN, RTN3, ZMYM5, TFAP2C, ZHX1, NAMPT, CYB5R1, DEFB4A, TPM3, SERINC3, NREP, CEBPG, GCLM, CUL1, NSG1, BBLN, CACYBP, SIGMAR1, C2CD4B, TPD52L2, POLR1E, ZNF558, LGALS1, IKBKE, GBA1, ARHGAP11B, GFM2, ARPC1B, CXCR4, EMC10, DCXR, PRDX1, GNL2, CNOT6L, LRP8, KRT6A, SLC38A10, RPS19BP1, YWHAH, MICOS13, GPR107, TMUB1, ACOT13, PSMG3, LAD1, NCK1, RALGAPA2, POLE2, PCDHB13, ANO1

Column: bjc2014258x4.xls-DE_HOX424_CarboTax-GENESYMBOL
Caption: Click here for additional data file
Genes (264): LASP1, DYNC2H1, TRIM15, CHMP1B, TAF9, CST1, DICER1, WDR44, MRPS22, UTP3, BECN1, ARL14, IFI27L2, TAF1, AKAP1, TSN, LIN52, NCOA1, CEP295, CD164, TMEM126B, AZIN1, PRKDC, NSMCE2, TESC, MFF, TUBA1A, POTEM, MPLKIP, CPSF3, EIF3M, COPS2, FBXO38, CYRIB, GSK3B, SERPINH1, ACTR3, SH3BGRL3, PSMD14, PPP2R2B, SORL1, GPBP1L1, ALDH5A1, CTNNB1, SACM1L, ARF4, TUBA3D, ZBTB2, PARP14, SF3B6, KRTAP5-2, ACTG1, COX10, MAP3K6, ARHGAP33, SLC25A27, TOP3B, HSPA12A, DUSP11, ARFGEF1, SEC22A, TSEN15, KLHL14, PAK1IP1, CD68, ZYX, CLTC, PPAT, ARPC3, RTN3, ZNF398, BBOF1, ZNF589, HBP1, FOLR1, KCTD5, PPP1R10, TAF6, MGLL, PRR13, H2BC5, KCNS3, ACTB, BNIP3L, MIDEAS, CAPZA1, KDELR3, CYP51A1, SPAST, RPL36A, RPL37A, HNRNPCL1, ETS1, SRSF11, ACAD9, PDE8A, PHF20L1, PPP2CB, DCTN6, EEF1G, GABARAPL2, PABPC1, PABPC1L, BCLAF1, HIF1A, CLIC4, NME2, SENP2, TMX2, SF3A2, SOX13, BTBD16, ALG3, DENND11, ARL4A, HMGN2, DVL3, FNDC3A, S100P, MOSPD3, PABPC3, KRTAP3-1, FASTK, PHF3, PSME1, CASP6, BZW1, USB1, TRIM47, NAA25, ABHD17B, ZNF202, GGH, G3BP1, TACR3, RPS24, CHMP4A, ISG20, YY1, SCEL, DNTTIP1, CRNKL1, ASB13, ABTB1, IPPK, CENPW, SNX19, PARP2, FGFBP1, TNFRSF1A, LRRC40, WFDC6, STK36, MRPS21, COA4, DEFB1, FOXO4, C6orf120, TMEM50B, AKIP1, CLCNKA, LAMA3, SYPL1, CCND1, PLEKHA5, PPIG, PDCD10, F5, EIF4G2, CYFIP2, MYL12A, CCDC106, RETNLB, MS4A8, TANK, ALDH18A1, MRPL47, PSMD1, TPT1, FXR1, BCAS2, CARD11, UFM1, ABCA13, SLC25A40, ACAP2, CCNT2, TPRKB, MGAT4B, FRAS1, RAI14, PARM1, RNASEH2B, UGP2, MYL1, CD44, SDCBP2, GBE1, LUC7L3, CHCHD6, STAG3, TUT4, FBXO3, TMEM123, MYO1B, NXT2, EPHB4, PATZ1, TOPBP1, ATP1A1, DUSP1, TRADD, ALG13, SSTR1, DPY19L2, IKBKB, NAA40, AMN1, ATP2C1, SEPTIN7, KPNA1, RNASE1, SREK1, SERINC3, HACD1, ENDOD1, ZNF566, MSANTD2, ALOX5, XPO4, BCL2L15, RPL26L1, ENSA, LSM5, SUMO3, NEK2, S100A6, PPCS, MTG2, CCDC50, SEPTIN6, EIF1AX, CD1B, ARHGAP42, TNNT3, EIF3L, TATDN1, S100A13, HMGB1, CWC22, SIAH1, OSBPL1A, RAD21, PRNP, HMGB2, SUCO, SMARCC1, SRSF3, MEN1, SPDYA, CGGBP1, LARP1, SP3, DDX17
